Gene lists read by software from the paper's tables and supplementary files (Rummagene). Names were converted to human gene symbols, whatever the organism studied; row order is not kept.

Genes (32): ALDH4A1 APOF ARVCF AZGP1 BAAT C1QA C1R CHLSN CYB5R3 CYP1A2 DPYS ECM1 EDEM2 FOLR1 GATM GNMT GSTZ1 HOGA1 KCNN2 LAPTM4B LONRF3 MAFK MTARC2 NHERF2 PCK2 RNASE4 SARDH SEPHS2 TTC36 UBALD2 VAMP8 XDH
Column: pone.0173421.s012.xlsx-S7_Table-Unnamed_2
Caption: simultaneously showed higher m6A methylation and lower expression compared with the other two stages (**S7 Table**)  Genes showing higher m6A peak enrichment and lower expression levels than the other two stages.(XLSX)  Click here for additional data file

Paper: PMC5340393
